Source: Rummagene, which extracts columns of genes from supplementary tables. Genes are given as human symbols even where the study used another organism, and not in the table's order.

Genes (5): GRK5 KYNU NPTX2 RGS5 SCRG1
Column: CMMM2022-3200798.nxml--Gene_symbol
Caption: least 3 human AAA groups. The details of the 5 genes are listed in **Table 3**  The details of top 5 DEGs related to both of SIRT6 and AAAKYNUNPTX2SCRG1GRK5RGS5

Paper: PMC8758316
